Gene lists read by software from the paper's tables and supplementary files (Rummagene). Names were converted to human gene symbols, whatever the organism studied; row order is not kept.

Genes (147): LRRC4C, FREM2, FGFRL1, OTOR, P4HA2, KDM1B, CLEC4E, RAD51AP1, OVOL2, STMND1, TSPAN9, CTBP1, DGKQ, SHROOM1, PTPRD, PFKP, ZNF148, ZDHHC21, MACROD2, UVSSA, PCP4, RNFT2, HSPA4, FAM8A1, ACSL6, TBX3, FLRT3, IDUA, TMEM260, OAS1, POM121L12, HRK, UQCRQ, KCNA5, SLC22A5, ZCCHC10, CABYR, ANO2, ADARB2, BACE2, MAEA, NHLRC3, CCDC198, ITGB5, ROPN1, KSR2, C5orf24, GAK, MUC13, LHX5, KCNA1, IRF1, IL3, RAD50, KIF13A, IL13, NDUFA9, CCDC60, TBX5, EDN3, FOXO1, PROSER1, CD163L1, SNRPB2, CSNK1A1L, NAA30, SETD3, SPON2, RNF144B, KALRN, EXOC5, DEK, TPMT, DSCAM, GRID2, FBXW8, IL5, NHLRC1, CCDC14, ZNF133, NTF3, TCL1B, OSBPL11, GDF9, IL4, NKX1-1, FGFR3, SOWAHA, DYRK4, NOS1, HRH4, STOML3, TMEM233, CSF2, E2F3, VDAC1, GNAS, TBPL2, ACTR10, OAS2, ZNF732, OSBPL1A, AP5M1, SUPT20H, FBXO21, FNDC3A, ESF1, BCL11B, KIF16B, PDLIM4, FBXO34, SPRING1, MEIKIN, SEL1L2, WSB2, RBM19, MYLK, KIF3A, CIMIP1, UMPS, SLC35F4, NPC1, FAM3B, SLC22A4, RBM38, CCNK, TESC, TCL1A, PMEPA1, NDUFAF5, AFF4, KTN1, PET117, SEC61G, OTX2, CCNI2, SKP1, COG6, RNF212, LEAP2, LHFPL6, FERRY3, VSTM2A, AKAP3, VRK1, SRRM4, NUP153
Column: Table_1.xlsx-Table_S3-Unnamed_11
Caption: Click here for additional data file

Genes (11): ZRANB3, PMEPA1, TAS2R43, NOS1, RNF212, MAP3K19, CIROZ, TPMT, VPS53, POLR2D, AMMECR1L
Column: Table_1.xlsx-Table_S6-Unnamed_3
Caption: Click here for additional data file

Genes (13): SYNGR4, FUT2, SULT2B1, RASIP1, BCAT2, SCAF1, NTN5, NOP53, IZUMO1, RUVBL2, NOSIP, ZNF114, MAMSTR
Column: Table_1.xlsx-Table_S8-Supplementary_Table_S8_Summary_statistics_table_of_associated_eQTL_rs62132778_according_to_QTLbase
Caption: Click here for additional data file

Genes (8): TPMT, KCNMA1, MAMSTR, SEC16B, POLM, NXPE3, NOS1, NTN5
Column: Table_1.xlsx-Table_S9-Unnamed_3
Caption: Click here for additional data file

Genes (19): CCT2, STK39, ZNF521, E2F7, MAX, RASGEF1C, FRS2, CENPV, STK33, MAPK9, TPM1, LRRC10, LPIN1, HIF1AN, CMIP, UBB, ADRA1A, PAK2, ZNF280D
Column: Table_1.xlsx-Table_S10-Unnamed_12
Caption: Click here for additional data file

Genes (12): TPM1, DAPK2, C2CD4A, HERC1, APH1B, RPS27L, LACTB, RAB8B, CA12, TLN2, CSNK1G1, VPS13C
Column: Table_1.xlsx-Table_S11-Supplementary_Table_S11_Summary_statistics_table_of_associated_eQTL_rs12442303_according_to_QTLbase
Caption: Click here for additional data file

Genes (51): ADRB1, DOK5, GLYCTK, CBLN4, ZDHHC6, MUSTN1, SPCS1, SHOC2, AURKA, PFDN4, GNL3, FNDC3A, GLT8D1, CSTF1, VTI1A, TECTB, ITIH3, SMC3, NISCH, TSHZ2, TCF7L2, NT5DC2, BCAS1, GPAM, MC3R, WDR82, ITIH1, STIMATE-MUSTN1, RTF2, PPM1M, ACSL5, CYP24A1, RRP9, TKT, PDCD4, STIMATE, PBRM1, TNNC1, HABP2, RFT1, PRKCD, BBIP1, NEK4, ZNF217, SFMBT1, SEMA3G, UQCC5, CASS4, MIMS2, ALAS1, ITIH4
Column: Table_1.xlsx-Table_S13-Unnamed_8
Caption: Click here for additional data file

Genes (30): SFMBT1, ITIH3, ITIH4, CACNA1D, STAB1, UQCC5, STIMATE, ABHD14A, NT5DC2, SPCS1, ABHD14A-ACY1, GLT8D1, ABHD14B, RFT1, WDR82, TWF2, RPL29, GNL3, ALAS1, DUSP7, PBRM1, PARP3, BAP1, PPM1M, STIMATE-MUSTN1, NEK4, PHF7, NISCH, GLYCTK, MUSTN1
Column: Table_1.xlsx-Table_S14-Supplementary_Table_S14_Summary_statistics_table_of_associated_eQTL_rs2239548_according_to_QTLbase
Caption: Click here for additional data file

Genes (11): NEK4, PBRM1, ITIH4, NT5DC2, FAM178B, NDNF, NUDT7, MUSTN1, ITIH3, GNL3, STIMATE
Column: Table_1.xlsx-Table_S15-Unnamed_3
Caption: Click here for additional data file

Genes (16): OGDHL, PARG, TIMM23B, AGAP6, C10orf71, ERCC6, WASHC2C, SGMS1, C10orf53, ASAH2, WASHC2A, LRRC18, TMEM273, VSTM4, ASAH2B, NCOA4
Column: Table_1.xlsx-Table_S17-Supplementary_Table_S17_Summary_statistics_table_of_associated_eQTL_rs1258172_according_to_QTLbase
Caption: Click here for additional data file

Paper: PMC9039613
